Gene lists read by software from the paper's tables and supplementary files (Rummagene). Names were converted to human gene symbols, whatever the organism studied; row order is not kept.

Genes (7): EFEMP2, COL3A1, MYH11, FBN1, FBN2, MYLK, TGFBR2
Column: BMRI2020-7857043.nxml--GeneName
Caption: were identified. There were 14 AD-associated genes that were different from Novo zhonghua database (**Table 4**)  AD-associated genes in Novo zhonghua database correlation analysisACTA2FBN1SLC2A10ELNMYH11TGFBR2COL5A1NOTCH1TGFB2COL3A1FBN2PLOD1COL5A2MYLK

Genes (14): ELN, TGFBR2, TGFB2, FBN2, PLOD1, COL3A1, MYH11, MYLK, SLC2A10, ACTA2, NOTCH1, COL5A1, FBN1, COL5A2
Column: BMRI2020-7857043.nxml--Gene

Paper: PMC7556049
